Paper: PMC10821067
Gene lists read by software from the paper's tables and supplementary files (Rummagene). Names were converted to human gene symbols, whatever the organism studied; row order is not kept.

Column: mmc2.docx-1-Gene
Genes (5): BRCA1 CAT L3MBTL1 RASSF1 SOD1

Column: mmc2.docx-2-Target_gene
Genes (9): BRCA1 CAT DNMT3A DNMT3B L3MBTL1 RASSF1 SOD1 SOD2 TET1
